Paper: PMC11095966
Gene lists read by software from the paper's tables and supplementary files (Rummagene). Names were converted to human gene symbols, whatever the organism studied; row order is not kept.

Column: v1.xml-Table_2-Gene
Genes (10): FXN, TTR, SOD1, SCN1A, DMD, GLA, HTT, ABCD1, GAA, TPP1

Column: v1.xml-Table_3-Condition_Gene
Genes (24): DMPK, SCN1A, GAA, ATXN2, FKRP, HTT, SOD1, TTR, GBA1, CDKL5, ATXN3, MTM1, SCN8A, PMP22, DMD, CSF1R, FUS, LRRK2, GNE, APOE, SORD, SGCB, C9orf72, GRN
